Paper: PMC13772456 (part 1 of 12)
Gene lists read by software from the paper's tables and supplementary files (Rummagene). Names were converted to human gene symbols, whatever the organism studied; row order is not kept.

Column: 12957_2026_4546_MOESM3_ESM.csv--Unnamed_1
Genes (422): ABCE1, ABCF1, ABHD17A, ABHD17B, ADD1, ADRA2C, AGAP4, AGFG1, AIMP1, AIMP2, AKAP10, AKT1, ALG8, ALKBH5, ANAPC11, ANGEL2, AP1G1, AP5Z1, APOC2, APOL3, APPBP2, APPL1, APRT, AQR, ARCN1, ARFRP1, ARHGAP11A, ARID1A, ASPHD1, ATAD5, ATG5, ATP2B1, ATP5MJ, ATP6AP1, ATP6V0B, ATP6V0D1, ATRN, AURKAIP1, BAG6, BANK1, BBS10, BCLAF1, BDP1, BIN2, BIRC6, BLZF1, BMAL2, BNIPL, BOP1, BORCS6, BRD10, BSN, BUB1B, BYSL, C11orf58, C1QB, C1orf226, C1orf35, CAPRIN1, CAPZA2, CARD19, CARM1, CARNMT1, CASP8AP2, CBFA2T2, CBX3, CCDC124, CCDC82, CCM2L, CCNA2, CD247, CD3D, CD40LG, CD8A, CDC25C, CDC73, CDCA3, CDCA8, CDH11, CDH5, CDK2, CDK3, CENPF, CEP120, CGGBP1, CHD6, CHERP, CHMP2A, CIAO2B, CIDEC, CLIC3, CLOCK, CLPX, CLTA, CMPK1, CNOT1, CNOT6, CNOT7, COA5, COIL, COL1A1, COL4A1, COL6A1, COL9A2, COMMD4, COPB2, COPS2, COX16, COX17, COX6A1, COX6B1, CREB3, CRNKL1, CSAG1, CSF1R, CTBP1, CTSE, CUL2, CUL5, CWC22, CXCL10, CYB561D2, DBF4, DCAF16, DCN, DCP1A, DCTN4, DCUN1D1, DDX3Y, DENR, DGKQ, DHDDS, DHRS4, DHX30, DHX8, DHX9, DIDO1, DIS3, DLX1, DPM1, DTL, DTX3L, DYRK1A, E4F1, EBNA1BP2, EDRF1, EIF1AD, EIF3E, EIF4B, EIF4G1, EIF5A, ELF2, ELK3, ELP3, EMC4, EMSY, ENOPH1, EOLA1, EP300, EPN1, ERAL1, ERI3, ESS2, EXOSC1, FAM199X, FAM204A, FAM3C, FASLG, FASTKD2, FBXL3, FBXW2, FCGR2C, FCMR, FIZ1, FKBP10, FLAD1, FNTA, FOXK2, GADD45GIP1, GAPDH, GAPVD1, GIMAP2, GLI1, GNAI2, GNAI3, GON4L, GPATCH2, GPATCH3, GPBP1, GPN1, GPR137B, GPR34, GPX7, GRWD1, H2AC13, H2AC6, H2BC12, HDIP1, HEATR1, HECA, HGH1, HIPK1, HLA-B, HLA-DRA, HMGB1, HNRNPK, HOXB5, HSPA14, HSPBP1, HTATSF1, IK, INKA2, INPP5D, INTS11, INTS13, IRAG2, ISG20L2, ITGA5, ITGAL, KIAA1586, KIF18B, KRCC1, KRIT1, KRT16, KRT19, KRT5, LAMTOR2, LAMTOR4, LATS1, LMF2, LMOD1, LNX2, LRPPRC, LSM2, LTN1, LYAR, LZIC, MAGOH, MAP3K2, MBNL1, MBTD1, MED4, METTL1, METTL17, METTL2A, MFN2, MIA, MIS12, MKKS, MOB2, MORF4L1, MRFAP1L1, MRM3, MRNIP, MRPL13, MRPL32, MRPL41, MRPL44, MRPS2, MRPS22, MRPS26, MS4A4A, MSH5, MT-ND4, MT2A, MTBP, MTDH, MYDGF, MZT2A, NCF2, NCKAP1L, NDUFA2, NDUFS8, NFYA, NKD1, NOP58, NRP1, NUBP2, NUDT21, NUDT5, NUP133, NUP153, NUP214, OAS1, OBSL1, OR2I1, OR7A5, OTUB1, OTUD4, PAK1IP1, PAPOLA, PARVB, PDCD11, PDCD2, PDGFRB, PDIA6, PEX19, PFN1, PHC1, PHF20L1, PHF5A, PHF6, PIBF1, PKMYT1, PKN2, PNN, POGZ, POLR2E, POLR2J, POLR3F, POM121, POU2AF1, PPAN, PPIA, PPIG, PPP1R14B, PPP4R3A, PPP4R3B, PPP6R2, PRKAA1, PRPF40A, PSMA4, PSMC6, PSMD13, PSMD14, PSMD3, PSMD4, PTPN11, PTRH1, PUM2, PWP1, RAB40A, RAB43, RACK1, RAD21, RALGAPB, RAP2C, RBAK, RC3H2, REXO4, RHOH, RHOQ, RHOT1, RLF, RMI1, RNF185, ROCK1, ROMO1, RP2, RPAP3, RPL12, RPL13A, RPL19, RPL5, RPS10, RPS15, RPS6KB1, RTL8A, RWDD4, RXRB, SAP130, SCAF1, SCAND1, SCYL1, SCYL2, SELENOF, SERTAD4, SF3A2, SLC44A3, SLCO4A1, SLU7, SNRPE, SNX13, SPTLC1, SRCAP, SRPRA, SRSF1, SRSF11, STAG2, STAU1, STK25, STK32A, STPG3, STUB1, STXBP3, TAF4, TBC1D13, TCEAL8, TGFB2, TM4SF19, TMEM126A, TMEM176A, TMEM200A, TMTC3, TNFRSF14, TNKS2, TRPM7, TSNAX, TXNDC9, U2SURP, UPK1A, UQCR10, WAC, YBX1, YJU2B, YTHDF2, ZBTB11, ZBTB26, ZFTRAF1, ZKSCAN8, ZNF134, ZNF136, ZNF225, ZNF227, ZNF28, ZNF286A, ZNF443, ZNF528, ZNF569, ZNF667, ZNF675, ZNHIT2

Column: 12957_2026_4546_MOESM3_ESM.csv--Unnamed_2
Genes (535): AAMP, ABCB8, ABHD1, ABHD17A, ABHD6, ACBD5, ACTA2, ACTR2, ACTR3, ACTR6, ADAMTS9, ADCY4, ADD1, ADPRS, AEBP2, AFAP1L2, AFG3L2, AGBL2, AGMO, AKT1, ALG5, AMDHD2, ANKRD10, AP1G1, AP2A2, AP3M2, APCDD1, APOC2, APOL1, ARFGEF1, ARFGEF2, ARHGEF15, ARIH1, ARL1, ARNT, ARPC4, ARSG, ASB6, ASCC2, ASH1L, ASPHD1, ASPN, ASXL1, ASXL2, ATAD2, ATAD3A, ATF2, ATM, ATP5MF, ATP5MK, ATP6V0D1, ATPAF2, ATRX, AUP1, AURKA, AURKB, AVPI1, B4GALT2, BAG6, BAP1, BCLAF1, BLOC1S6, BMAL2, BNIP2, BRAT1, BSN, BTBD1, BTF3, BTN3A1, BUB1, BUB1B, C11orf68, C11orf98, C14orf119, C19orf53, C1QA, C1orf216, C2orf76, CABLES1, CALHM6, CARD16, CCDC107, CCDC170, CCDC82, CCL5, CCNL2, CCNT1, CCR4, CD163, CD248, CD74, CD79A, CDC20, CDC5L, CDCA8, CDH11, CDK1, CDK12, CDK3, CDK4, CDT1, CEBPZ, CENPC, CEP20, CEP57, CEP78, CEP95, CERKL, CFL1, CHD6, CHERP, CHL1, CHMP1A, CHMP5, CHPF, CHSY3, CIP2A, CIZ1, CLCN2, CLCN7, CLK4, CLPTM1, CMTR1, CNIH3, CNOT3, CNOT8, COA4, COG3, COL1A1, COL3A1, COL9A2, COPB1, COPE, COPS2, CORO1B, COX4I1, CREBBP, CRELD2, CRKL, CRLS1, CRTAM, CRYZL1, CSAG1, CSE1L, CTCF, CTSA, CTSE, CUL4B, CWC27, CYP2D7, CYYR1, DCTN1, DDHD2, DDX1, DDX39B, DDX5, DDX56, DENR, DGCR6L, DHX16, DHX37, DHX38, DHX57, DIPK1B, DIS3, DLAT, DNAJA2, DNAJB14, DOCK4, DORIP1, DPH2, DSE, DTL, DYNLT1, EDF1, EDRF1, EFEMP2, EFR3A, EFTUD2, EHMT2, EIF1AY, EIF2A, EIF2AK1, EIF4B, EIF4ENIF1, ELMOD2, ELP1, EMC7, EMD, EME1, EMX2, EOLA2, EP300, EP400, EPHA1, EPHA5, ERLEC1, ESCO2, ETFA, ETNK1, EXOC1, EXOC2, EXOC5, EXOC8, EXOSC2, EZH2, FAM193A, FAM3C, FAM8A1, FANCG, FBN1, FBXL15, FBXO30, FBXO38, FBXO5, FBXW2, FCGR2A, FGFR1, FGFR2, FILIP1L, FIS1, FLT1, FLYWCH1, FOSL1, FOXL1, FOXO3B, FXR2, GABPA, GABRA3, GAK, GBA1, GGPS1, GID8, GLO1, GMPPA, GNB1, GOLGA6L9, GOLT1B, GOPC, GPR137B, GPRC5B, GPS1, GPX7, GTF2I, GTF3C4, GTPBP1, GTPBP10, GUK1, H2AC6, H2AC7, H4C8, HACD1, HARS2, HAT1, HCFC1, HCFC2, HDAC2, HEATR1, HEMK1, HOXA11, HRH1, HS2ST1, HSH2D, HSPA14, IARS1, IARS2, IBTK, ICE2, IFIT2, IFT25, IKZF1, IKZF3, IKZF5, IL10RA, IL6ST, INO80, INO80E, INTS15, IPO8, IRAG2, IRF2BP1, ISG20L2, ITGAL, ITPA, KCNAB2, KCTD21, KCTD3, KGD4, KHSRP, KIF14, KIF3B, KIF7, KLHL35, KMT5B, KRIT1, KRT14, LAIR1, LARP7, LATS1, LCK, LENG8, LNPK, LRRC14, LSM14B, LSM5, LSM7, MAPK11, MAPK13, MAPK9, MARCHF2, MARK3, MBNL1, MCAT, MCPH1, MED11, MED13, MED28, MED7, METTL17, MIB1, MICU2, MIEN1, MIOS, MLANA, MLF2, MLST8, MMAB, MNX1, MOB2, MORC3, MORF4L1, MPDU1, MPHOSPH10, MPHOSPH9, MRFAP1, MRNIP, MRPL3, MRPL50, MRPL52, MRPS11, MRPS12, MRPS16, MRPS23, MS4A4A, MSH5, MSL3, MT-ND5, MTERF3, MTF1, MTIF2, MXRA7, NAA15, NAA35, NAPSA, NCBP3, NCLN, NDUFA11, NDUFA12, NDUFA3, NDUFA6, NDUFB1, NDUFS8, NEK2, NELFE, NGDN, NIPBL, NOL11, NOMO1, NOP2, NPLOC4, NPTN, NRAS, NREP, NSL1, NSRP1, NUFIP1, NUP160, NUP42, NUSAP1, NUTF2, OAS1, OBI1, OBSCN, OGFR, OSBPL8, PAFAH1B1, PAGE5, PARVB, PCDH18, PCDHB16, PCID2, PCNP, PDCL, PEX16, PFKFB4, PI4KA, PILRA, PILRB, PKMYT1, PLAU, PLIN1, PLP2, PLXNB3, PNPLA8, POLK, POLR2B, POLR3F, PPIG, PPP2R5D, PPP4R2, PPRC1, PRDM2, PRDM4, PRDX5, PROM2, PRPF18, PRPF39, PRPF8, PSMB4, PSMC3, PSMD10, PSMD4, PTPRA, RAB11FIP2, RAB14, RAB6A, RAD21, RALY, RANBP1, RANBP6, RAP1A, RBAK, RBM17, RBM26, RECQL4, RGS17, RHOT2, RLIM, RNF11, RNF126, RNF26, RO60, RPAP2, RPL10A, RPL13A, RPL14, RPL18, RPL31, RPL36, RPL9, RPN1, RSBN1, RSPRY1, RUNDC3A, SASH3, SCAF1, SCAND1, SCFD1, SEC23B, SEC24B, SERP1, SERPINA3, SETD1A, SETD2, SETD5, SF3A3, SF3B4, SH3RF3, SHARPIN, SIVA1, SLC25A36, SLC8A1, SLC9A1, SLU7, SMIM3, SMNDC1, SNX20, SOCS2, SPOUT1, SRPX2, SRSF1, SRSF3, STK32A, SURF6, SYAP1, TAF4, TAF5L, TANK, TBC1D13, TESPA1, TIPRL, TMEM106B, TMEM128, TMEM131, TMEM14B, TMEM200A, TMEM219, TNKS, TUBGCP2, TUT4, U2SURP, UBE2J2, UBXN10, UPF2, UQCC3, UTP23, VBP1, WDR44, WDR75, XRN1, YJU2, YTHDF2, ZEB1, ZFP28, ZIC1, ZKSCAN4, ZKSCAN7, ZNF10, ZNF134, ZNF140, ZNF225, ZNF234, ZNF254, ZNF304, ZNF417, ZNF44, ZNF444, ZNF468, ZNF528, ZNF561, ZNF568, ZNF569, ZNF626, ZNF765, ZNHIT2

Column: 12957_2026_4546_MOESM3_ESM.csv--Unnamed_3
Genes (596): AAMDC, ABCF3, ABHD17B, ABHD6, ABRAXAS2, ACBD6, ACD, ACKR1, ACOT8, ACSL4, ACTR1A, ACTR6, ADAM10, ADAM12, ADAMTS9, ADGRA3, ADISSP, ADSL, AFG3L2, AGAP9, AGGF1, AGTR1, AIMP1, AIMP2, AIRIM, AKAP1, AKIRIN1, ALG8, ALYREF, ANAPC10, ANKH, ANKIB1, AP1B1, AP2A1, AP3B2, APBB3, APOBEC3F, APOD, APOOL, ARF1, ARHGAP12, ARHGEF12, ARHGEF18, ARID2, ARL14EP, ARMC6, ARRDC3, ARSA, ASB7, ASPN, ASPRV1, ASPSCR1, ATG2B, ATG5, ATP23, ATP5F1C, ATXN1L, AXIN2, AXL, AZIN1, BABAM2, BACH1, BAD, BANF1, BCAS2, BCCIP, BDKRB1, BET1L, BFAR, BGN, BIRC2, BLOC1S5, BLOC1S6, BLTP3B, BNIP2, BOP1, BRCC3, BRD1, BRD3, BRD7, BRF1, BRPF3, BZW1, C10orf90, C12orf43, C19orf33, C1orf226, C2orf68, C3orf38, C6orf47, C8orf76, C8orf82, CALCRL, CAPN1, CAPN15, CC2D1A, CCDC127, CCDC13, CCDC22, CCDC28A, CCDC91, CCNC, CCNT2, CCR5, CCR8, CD163, CD34, CD3D, CD3E, CD3G, CD53, CDC123, CDC20, CDC37L1, CDH11, CDK12, CDK19, CDK2AP2, CDK3, CDKN2AIP, CDT1, CEBPZ, CELSR2, CENPE, CENPQ, CEP120, CEP44, CEP57, CEPT1, CHCHD2, CHEK2, CHMP1A, CHMP2A, CIAO3, CIP2A, CISD3, CLCN2, CLEC17A, CLIC1, CLIC3, CLINT1, CLK4, CLNS1A, CLPP, CLSPN, CMBL, CMPK2, CNTNAP3B, CNTROB, COA1, COL5A1, COQ6, CORO1A, COX5A, COX5B, COX6A1, COX7C, CPB2, CPTP, CREB1, CREB3, CRK, CRKL, CSNK1G2, CSNK2B, CST3, CSTF1, CTBP1, CTCF, CTDSPL2, CTSD, CUL2, CUL4A, CUL4B, CXCL10, CXCL9, CYYR1, DAD1, DCAF1, DCAF10, DCLRE1A, DCUN1D4, DDAH1, DDX10, DDX28, DGAT1, DHDDS, DHX35, DHX40, DIS3, DKC1, DMAP1, DNAAF2, DNAAF5, DNAJC11, DNAJC21, DNAJC30, DNASE2, DPAGT1, DPT, DPY19L4, DYNLRB1, E2F6, EBF4, EBP, ECE1, EFEMP2, EGFL8, EHMT2, EIF2S2, EIF3F, EIF4B, EIF4E, ELOVL2, ELP3, EMG1, EPB41L4A, EPHA5, ERRFI1, ESM1, EXO1, EXOC8, EXOSC1, FAM120A, FAM217B, FAM3A, FAM91A1, FANCI, FCMR, FCRL5, FGFR1OP2, FGR, FKBP1A, FKBP8, FLII, FOSL1, FOXO3B, FSAF1, FSCN1, FUBP3, FUNDC1, FZR1, GABARAP, GADD45GIP1, GALNS, GAPVD1, GATAD2B, GBA2, GBP5, GCC2, GCN1, GDNF, GEMIN4, GET1, GGN, GGNBP2, GGTA1, GIMAP1, GLI1, GLMP, GMPPB, GNAZ, GNL3L, GOLGA6L9, GON4L, GPATCH2, GPATCH8, GPD2, GPNMB, GRPEL1, GSTO1, GTF2A2, GTF2B, GTPBP10, GZMA, H2AC13, H2BC13, H4C8, HACL2, HAUS2, HBS1L, HECTD3, HEXA, HIC2, HIKESHI, HLA-DPB1, HMGB1, HNRNPH2, HOXA5, HSF1, HSP90AB1, HSP90B1, HSPA13, HTR7, ICMT, IFNAR2, IFNG, IFRD2, IL21R, ILF2, IMP4, INPP5D, IPO11, IPO5, IQCB1, IREB2, IRF2, ISCA1, ISG20L2, ITGA10, ITGB2, ITIH6, JOSD1, KAT6A, KCNK5, KDM5A, KHSRP, KIF14, KIF22, KIF2C, KLHDC1, KLHL12, KLHL7, KPNA6, KRT16, KRT6A, KTN1, L3MBTL2, LAMA4, LAMTOR2, LAMTOR4, LARP4, LEPROT, LGALS12, LGI3, LIN37, LMAN2, LRRC40, LSM14B, LSMEM1, LTN1, LUM, LY6G5B, LY9, LZIC, LZTR1, MAD1L1, MAD2L1, MAGEA3, MAGEC1, MAK16, MAP2K7, MAP3K2, MAVS, MAZ, MDC1, MED21, MED23, MED4, MED7, METTL13, METTL14, METTL3, MGAT5B, MICAL1, MIEF1, MINK1, MIOS, MIX23, MLLT10, MOB1A, MPHOSPH8, MRPL20, MRPL24, MRPL43, MRPS2, MT-ATP6, MT-CO2, MT1E, MTCH1, MTCH2, MTDH, MTG2, MTMR6, MTNAP1, MYO1D, NAA16, NAA20, NAA25, NANP, NAPSA, NBN, NCAPG2, NCBP1, NCKAP1L, NCOA6, NDUFB7, NDUFS2, NEURL1, NFE2L2, NFX1, NFYC, NGDN, NID2, NKD1, NMT1, NOSIP, NR3C1, NSMCE1, NUDCD2, NUF2, NUP188, NUP43, NUP88, OLA1, OSMR, OTUD4, PAM16, PAN3, PARP15, PCDH18, PCNP, PDE12, PDGFRB, PEX16, PFDN1, PHF14, PHF20, PHF20L1, PHF5A, PHIP, PHKB, PHLDA2, PHPT1, PHRF1, PIERCE1, PLXDC2, PMS1, PNMA3, PNO1, POLB, POLD2, POLR1A, POLR2B, POLR3A, POM121, POM121C, POP5, POP7, PPAT, PPIA, PPIC, PPP1R37, PPP2R1A, PPP2R5C, PRPF39, PRR13, PSMB6, PSMB9, PSMD11, PSMD12, PTCH2, PUM2, QTRT1, RAB11A, RAB3GAP2, RALGAPA1, RALY, RAMP2, RAN, RBBP5, RBM25, RBM26, RBMX, RETREG1, RGS17, RIF1, RIN2, RIOK3, RLN1, RNF126, RNF181, RNF185, RNF40, ROPN1, RPL15, RPL18, RPL24, RPL27A, RPL28, RPL30, RPL7L1, RPS10, RPS3A, RPTOR, RSF1, SAC3D1, SAMSN1, SASH3, SBF1, SBNO1, SCAF11, SCAF8, SCAI, SCLT1, SCNM1, SEC23B, SELENOO, SELENOP, SET, SETX, SF3B4, SGCD, SGPP2, SIVA1, SLC16A6, SLC25A1, SLC25A53, SLC4A1AP, SLC75A1, SMARCA5, SMC2, SMC5, SNU13, SPAG5, SPCS2, SPI1, SPINT2, SPOUT1, SPRTN, SRPRB, SRSF3, SSBP3, STAG2, STAM2, STOML2, STRN, STX18, SUGT1, TADA1, TAF9B, TAX1BP1, TBC1D23, TBC1D31, TCAF1, TENM3, TFAP2A, TGFB2, TIAL1, TIGD7, TMEM176A, TMEM69, TNFRSF14, TOMM40, TPD52L2, TPI1, TPRN, TRIM63, TRMT112, TROAP, TSNAX, TSR3, TTC33, TXNDC9, UIMC1, UPF2, UQCR10, UQCRH, USP15, USP20, USP9Y, XRN1, ZBTB11, ZFPL1, ZKSCAN8, ZMYM4, ZNF100, ZNF17, ZNF222, ZNF225, ZNF234, ZNF304, ZNF324, ZNF347, ZNF45, ZNF461, ZNF468, ZNF493, ZNF549, ZNF569, ZNF605, ZNF627, ZNF675, ZNF761, ZNF765, ZNF84

Column: 12957_2026_4546_MOESM3_ESM.csv--Unnamed_4
Genes (627): ABCA6, ABCF2, ABHD18, ABITRAM, ABRAXAS2, ABT1, ACAD8, ACAP1, ACBD3, ACIN1, ACTB, ACTR3, ADAMTS12, ADAR, ADGRL4, ADH5, ADIPOR1, ADISSP, ADPGK, ADRM1, AGTPBP1, ALDH5A1, ALG10, ALG12, ALKBH4, AMD1, ANKRD10, ANKRD16, AP2A2, APBB1IP, APCDD1, APEH, APOBEC3D, ARAF, ARCN1, ARF4, ARFGEF2, ARFRP1, ARHGDIA, ARHGEF12, ARHGEF18, ARHGEF7, ARL14EP, ARL2BP, ARMC1, ARNT, ART5, ASB6, ASB8, ASCC2, ASPM, ATN1, ATP5IF1, ATP5MG, ATP5MJ, ATP6V0C, ATXN2L, AZIN1, BACH1, BAG4, BAMBI, BIRC2, BIRC5, BLK, BLM, BLVRB, BMPR1A, BRAF, BRAT1, BRF1, BRMS1, BSDC1, BTBD3, BUB1, BUB3, C19orf47, C1QC, C3orf52, CALCRL, CAMLG, CAMTA2, CAPN14, CAPNS1, CAPNS2, CAPRIN2, CASKIN2, CASP4, CBY1, CCDC124, CCDC25, CCDC3, CCDC85B, CCNA2, CCNG2, CD1C, CD2, CD3D, CDADC1, CDC37L1, CDC40, CDC42EP5, CDK4, CDYL, CDYL2, CEBPZ, CEP104, CEP295, CERCAM, CFAP210, CFAP70, CHCHD1, CHKB, CHL1, CHMP2A, CHMP2B, CHRNB2, CHST6, CINP, CIZ1, CKAP2, CLASP2, CLEC14A, CLEC3B, CLECL1, CLK2, CLMP, CNOT11, CNOT8, CNPPD1, CNTROB, COG6, COL4A1, COL6A2, COMMD1, COPG1, COQ10B, CORO1A, COX8A, CPSF3, CSAG2, CSDE1, CSNK1A1, CSNK1G2, CSNK2A1, CSPG5, CSTF1, CTDSPL2, CWF19L2, DACH1, DBF4B, DCAF12, DCSTAMP, DCTN3, DCTN6, DCUN1D1, DDAH1, DDX19A, DDX27, DDX31, DDX42, DEDD, DENND5A, DEPDC5, DESI1, DHRS4, DHRS7B, DHX15, DHX29, DHX38, DICER1, DIP2B, DLGAP5, DNAJB14, DNAJC5, DNM1L, DNM2, DNTTIP2, DOCK4, DOLK, DPP8, DR1, DRG1, DSCC1, DSE, DSTN, DUSP14, DUSP6, E2F1, EBP, ECHS1, ECM2, EED, EEF1E1, EEIG2, EIF2AK4, EIF3I, EIF4B, EIF4ENIF1, ELOB, ELP1, ENTHD1, ENY2, EPC1, EPN2, ERCC2, ERCC4, ERCC6L2, ERH, ETAA1, ETNK1, EVA1B, EXOSC2, EXOSC3, EXOSC4, EXOSC8, FAF2, FAM193B, FAM50A, FARSA, FBRS, FBXL15, FBXO21, FBXO30, FEM1B, FIRRM, FITM2, FLYWCH1, FOXL1, FXYD1, GABPA, GAK, GALK1, GBP1, GDF15, GDI2, GGPS1, GMPPA, GNAZ, GNB2, GNPAT, GNPTG, GOLGA7B, GOLPH3, GPANK1, GPATCH8, GPBP1L1, GPR137B, GPR68, GPR82, GPRASP3, GRWD1, GSDMB, GSTCD, GTF2H3, GTF2IRD2, GTSF1, H2BC17, H3C10, HACE1, HARS1, HAVCR2, HAX1, HCFC1, HDAC2, HES6, HIRA, HLA-B, HLA-DPA1, HMG20A, HNRNPA2B1, HOPX, HOXB8, HSF2, HSP90AA1, HSPA1A, HUWE1, IBTK, ICAM3, IFI44L, IFIH1, IFIT2, IFT70A, IFT80, IGIP, IKZF1, IL10RB, INF2, INIP, INO80E, INTS1, INTS4, INTS7, IRAG1, ITGA3, ITGA5, ITGAL, ITGB2, ITGB3, ITGBL1, KAT5, KCNJ8, KCTD3, KDM2B, KDM5D, KDM6A, KDM7A, KIAA0753, KIF11, KIF22, KIF5B, KIF7, KLHL11, KNOP1, KPNA3, KPNA6, KRIT1, KRT6B, KRT7, KRTDAP, KTN1, LARP7, LCK, LCMT1, LEF1, LENG8, LETM1, LIAS, LILRA6, LOXL2, LOXL4, LRIG2, LRRC41, LSM2, LTB4R, LUM, LY9, LZTS2, MAK16, MANBAL, MANEA, MAP1LC3B, MAP2K4, MAPK13, MAPRE1, MARCHF1, MARCHF7, MBD3, MCAT, MCM7, MDH2, MDM2, MED15, MED18, MED20, MED24, METTL13, METTL18, MICALL1, MIEF2, MIIP, MIS12, MLANA, MLF2, MMGT1, MMP16, MMS19, MNAT1, MON1A, MORF4L2, MPHOSPH10, MPST, MPV17, MRC2, MRPL14, MRPL19, MRPL36, MRPL58, MRPL9, MRPS2, MRPS33, MS4A6A, MT-ATP8, MT-CO2, MT1X, MTFP1, MTG1, MTHFD2L, MTM1, MTMR6, MTOR, MUC1, MYDGF, MYNN, MYSM1, MYT1, MZT1, N4BP2L2, NAA15, NAA25, NAA35, NACAD, NBN, NCAPG2, NCF1, NDUFAF1, NEDD4L, NEDD8, NEFH, NEK2, NELFA, NHP2, NID2, NIPSNAP2, NKAP, NOC2L, NOTCH3, NOTUM, NPRL2, NPTN, NR2F1, NR4A3, NREP, NSD3, NSG1, NUDCD1, NUDCD2, NUDCD3, NUP133, NUP54, NUS1, NUTF2, NXT1, OBI1, OCA2, ORC1, OSBPL2, P2RX7, P4HA1, PABIR3, PAFAH1B2, PAIP1, PARVB, PAXX, PCDHB10, PDCD1, PDE7B, PET100, PEX1, PFAS, PFDN4, PGAM5, PHC3, PHF14, PHF20L1, PHKA1, PHRF1, PI4KB, PIK3C2A, PIK3CD, PIM2, PKNOX1, PLAGL2, PMPCA, POFUT3, POGK, POLD3, POLDIP3, POLR1C, POLR1F, POLR2L, POSTN, POU2AF1, PPCS, PPP1CA, PPP1R16A, PPP2R3C, PPP4R3B, PPP6R3, PPTC7, PRDM2, PRDX5, PREB, PRH1, PRMT1, PROSER1, PRPF18, PRPF19, PRR12, PSEN2, PSIP1, PSMA2, PSMB2, PSMB8, PTOV1, PUF60, PUM1, PWWP2A, RAB25, RAB28, RAB3GAP1, RAD23B, RANGAP1, RASA2, RBM26, RBM42, RBMS3, RECQL4, RELCH, REXO1, RIC8A, RILP, RIOK3, RNASEH2C, RNF10, RNF187, RNF25, RNFT1, RPAP3, RPE, RPGRIP1L, RPL13A, RPL18A, RPL29, RPL3, RPL34, RPL35, RPL36, RPL36A, RPLP1, RPS14, RRP15, RUMY1, RUNDC1, RUVBL1, S100B, S1PR1, SATB2, SEC16A, SEPTIN5, SERPINB8, SERTAD4, SETD4, SETDB2, SF3A3, SF3B4, SGCD, SH3GLB1, SHISA5, SIGMAR1, SIN3B, SLAIN2, SLBP, SLC25A1, SLC25A23, SLC25A32, SLC71A2, SLMAP, SMARCA4, SMDT1, SMNDC1, SMUG1, SNCA, SNRPD2, SPC24, SPI1, SPRTN, SRRM2, SRSF6, SSB, STOML2, STX17, STXBP1, SUPT20H, SUPT7L, SYNE1, SZT2, TAS2R5, TBC1D22B, TBC1D23, TBK1, TBKBP1, TCF20, TCF4, THOC2, TIMP1, TM9SF3, TMEM184C, TOMM20, TRAF3IP3, TRAK2, TRIM63, UBE2D2, UBQLN1, UNC45A, UQCRH, USP34, UTP23, VAC14, XAB2, ZBTB6, ZKSCAN3, ZNF134, ZNF141, ZNF17, ZNF184, ZNF234, ZNF253, ZNF254, ZNF260, ZNF268, ZNF347, ZNF420, ZNF45, ZNF548, ZNF550, ZNF555, ZNF563, ZNF606, ZNF611, ZNF626, ZNF628, ZNF701, ZNF765, ZNF780A, ZNF793, ZNG1E, ZNHIT2

Column: 12957_2026_4546_MOESM3_ESM.csv--Unnamed_5
Genes (658): AASDH, AASDHPPT, ABHD13, ABRAXAS1, ACAP2, ACO2, ACOT1, ACOT8, ADAMTS12, ADGRL4, ADSS2, AFTPH, AGAP9, AGO1, AGRN, AGTPBP1, AIF1, AIMP1, AIP, AIRIM, AK3, AKT1, AKTIP, ALMS1, AMZ2, ANGPTL4, ANKH, ANKIB1, ANKRD49, ANO4, AP1B1, AP1M1, AP1S2, AP2M1, AP4E1, APCDD1L, APEH, APEX1, APH1A, APOC2, APOL3, APOL4, ARFGAP1, ARGLU1, ARHGEF26, ARID4A, ARL15, ARL5A, ARL5B, ARL6IP5, ARMC1, ARMC6, ARPP19, ASF1B, ASPH, ASPN, ASPRV1, ATF6B, ATG4A, ATP5MK, ATP5PB, ATRAID, ATXN2L, AUH, AVPI1, AZI2, BABAM2, BAD, BCL2L12, BCL9, BCS1L, BET1L, BLVRB, BOD1, BOD1L1, BORA, BORCS6, BRAT1, BRD1, BRD2, BRD4, BSDC1, BUD23, C10orf88, C10orf90, C15orf40, C16orf54, C20orf204, C2CD3, C5, C6orf132, C9orf78, CAD, CALCOCO2, CARS1, CASP1, CBX1, CCDC86, CCDC91, CCNF, CCNL2, CCNT2, CCNYL1, CCT8, CD2, CD247, CD3E, CDC123, CDC14B, CDK14, CDK5, CENPE, CEP250, CEP295, CEP350, CFAP43, CHAMP1, CHLSN, CHMP6, CHRNA10, CIBAR1, CKS1B, CLCC1, CLDN14, CLEC9A, CLOCK, CLSPN, CMAS, CMPK2, CNOT6, CNTFR, COASY, COG8, COL3A1, COL6A2, COL6A3, COL9A3, COMMD5, COPS7A, CORO1C, COX7C, CPED1, CREB3L1, CREBRF, CRISPLD2, CSNK1D, CSTF1, CUEDC2, CWF19L2, CYB561A3, CYB5R1, CYC1, CYTH4, CZIB, DBT, DCAF10, DCST1, DCTN6, DDT, DDX28, DDX39B, DDX60, DEGS2, DENND4C, DHX35, DIMT1, DIPK2B, DIS3, DLG3, DLGAP5, DNAJB11, DNAJC8, DNAL4, DOP1A, DPY19L4, DPYSL3, DR1, DSEL, DTWD1, DZANK1, EDA2R, EEF1AKMT3, EEF1G, EFCAB14, EIF2AK3, EIF3K, EIF6, ELOC, ELOVL2, EMC9, EMILIN1, EML2, ENTPD2, ENTREP3, EPS15L1, ERH, ERV3-1, ESD, ETFBKMT, EXOC8, EXTL1, F5, FAAH2, FAAP20, FAHD1, FAM120A, FAM193A, FAM8A1, FAR1, FARSA, FASTK, FAU, FBXL19, FBXL5, FBXW5, FGD2, FHL5, FIBIN, FIBP, FIGNL1, FLRT3, FLVCR1, FNDC10, FREM1, FREM2, FRYL, FSAF1, FSCN1, FXR1, GABARAPL2, GET4, GGTA1, GIGYF2, GMPR, GNA15, GNB1, GNL3L, GNPAT, GOPC, GPALPP1, GPATCH3, GPATCH4, GPC4, GPKOW, GPR180, GPRC5B, GTF2H3, GTF3C5, GTPBP3, GTPBP4, GZF1, H2AZ2, H2BC13, H2BC4, HACL2, HAGHL, HAT1, HDAC3, HDIP1, HECTD2, HELB, HEMK2, HHATL, HIC1, HIC2, HIPK1, HIVEP1, HIVEP2, HLA-C, HLA-DQA1, HM13, HNRNPAB, HOXA3, HOXB13, HPCAL1, HPF1, HRH1, HSD17B8, HSH2D, HTR7, HTT, HUWE1, ID3, IDS, IFI44, IFT140, IFT74, IKBIP, IKBKB, IL21R, ILF2, ILRUN, IMP3, INTS14, INTS2, INTS5, INTS8, IQGAP3, IRAG2, IRAK4, IRF1, IRF2BP1, ITGA3, ITGB2, ITIH6, JAG2, JAKMIP1, JMJD4, KAT8, KATNA1, KCNIP4, KCNJ13, KCTD9, KDM1B, KIAA0825, KIF12, KIF1B, KIF23, KLHL11, KLHL2, KPNA3, KRR1, KRT17, KRT5, KRT6B, KTI12, L3MBTL2, LAGE3, LAMA4, LAMB1, LAMTOR3, LAX1, LCK, LENG1, LGI3, LILRB3, LILRB4, LIN9, LRIF1, LRP6, LRRC57, LSM1, LTA, LYPLA2, LYSMD1, LYST, MAF1, MAGEA12, MAGT1, MALSU1, MAP2K4, MAP3K7, MAP4K3, MARCHF7, MATR3, MBNL3, MCM3, MCM7, MDH2, MEA1, MED13L, MED15, MED17, MED22, MED25, MED7, MED9, MEOX2, METAP1, METTL8, MEX3B, MFAP4, MGST3, MIPEP, MISP3, MMADHC, MOCS3, MRC1, MRM2, MRPL14, MRPL24, MRPL40, MRPL47, MRPL48, MRPS14, MRPS16, MRPS21, MRPS31, MRPS34, MS4A1, MT-ATP8, MT-CO1, MT1F, MTA1, MTARC1, MTPAP, MTX1, MVD, MYBL2, MYH9, MYNN, MYO1F, NAA16, NAA38, NANP, NAT14, NAT8, NCAPH, NCF1, NCOA5, NDUFA12, NDUFA13, NDUFA3, NDUFA8, NDUFB7, NDUFS1, NFATC3, NFYB, NKG7, NKTR, NOC3L, NOL8, NPC1, NPM3, NSD1, NSFL1C, NUF2, NUP133, NUP205, NUP62, NUS1, OAS2, OBI1, OSBPL10, OSBPL2, OSGEP, OTUD4, P2RX7, PAFAH1B2, PARP14, PARP15, PCDHB12, PCDHB2, PCGF3, PDIA4, PDIK1L, PEF1, PET117, PEX13, PFAS, PGCKA1, PHF6, PHYH, PI4KA, PICALM, PIGK, PIGO, PIK3C2A, PIM3, PKN2, PLAU, PLAUR, PLD1, PLEKHG5, PLK4, PLPPR4, PMEL, POLR2G, POLR2I, POLR2L, POLRMT, POP7, POR, PPIL1, PPP1CA, PPP1CC, PPP2R2A, PPP2R3C, PPP2R5C, PRMT1, PRMT7, PRPF39, PRRC2C, PRRT3, PRRX1, PSIP1, PSMA3, PSMB3, PSMB4, PSMC6, PSMD5, PSMD8, PSME3, PTPN6, PUS1, PUS7, RAB11A, RAB11FIP5, RAB14, RAB22A, RAB31, RAB6A, RAB8B, RABEP1, RABGAP1, RAD54B, RAI2, RANGAP1, RAPGEF1, RBMX, RBX1, REL, RELCH, REPIN1, RETSAT, REXO1, RGS18, RHOQ, RIF1, RIOK1, RLIG1, RNF111, RNF123, RNF185, RNF20, RNF224, RNF24, RNH1, RNPS1, RPL10A, RPL12, RPL13A, RPL18, RPL23, RPL32, RPRD1B, RPS15, RPS16, RPS18, RRN3, RSBN1L, RTCB, SACK1D, SART3, SASH3, SBF2, SCAF8, SCO1, SDAD1, SDHC, SEC24A, SENP3, SENP6, SEPTIN5, SEPTIN7, SERF2, SERPINH1, SET, SETDB2, SF3A3, SF3B1, SFPQ, SFTPC, SGO2, SGTA, SIGMAR1, SIN3B, SKIC8, SLC11A2, SLC16A6, SLC25A32, SLC2A4RG, SLC37A4, SLTM, SMARCA5, SMARCB1, SMYD3, SNRNP35, SNX13, SNX17, SON, SORD, SPAG7, SPINT2, SPRED3, SRA1, SRFBP1, STAM, STEEP1, STIMATE, SYP, TAF1, TAF2, TAF6L, TANK, TASOR, TCF7L1, TEDC2, TEFM, TESK1, THADA, THAP3, TIAL1, TM9SF3, TMEM181, TMEM222, TMT1A, TNFSF12, TNRC6B, TPI1, TPRG1L, TRAPPC8, TRIM52, TRIM8, TRRAP, TXLNA, U2SURP, UBE2M, UBE4A, UBQLN1, UCKL1, UQCC3, USP15, USP20, UTP23, UTY, VAMP2, VAMP7, VHL, YY1, ZFTRAF1, ZNF100, ZNF135, ZNF14, ZNF169, ZNF222, ZNF223, ZNF260, ZNF264, ZNF283, ZNF320, ZNF322, ZNF358, ZNF433, ZNF506, ZNF525, ZNF529, ZNF544, ZNF551, ZNF568, ZNF573, ZNF577, ZNF675, ZNF701, ZNF708, ZNF766, ZNF780A, ZNG1F

Column: 12957_2026_4546_MOESM3_ESM.csv--Unnamed_6
Genes (664): AAK1, AASDHPPT, AATF, ABCA8, ABCB8, ABHD13, ABI3, ABL1, ACAA1, ACAD11, ACADS, ACAP1, ACAP2, ACER3, ACOT2, ACSL5, ACTR1A, ADAM10, ADNP, ADPGK, ADSS2, AGO1, AGPAT5, AIP, AIRIM, AK3, AKAP8L, ALDH1A3, ALDOA, ALG10B, ALKBH4, ALKBH8, AMER1, ANGPTL1, ANKRD10, ANKRD49, ANKRD54, ANP32B, ANTXR2, ANXA11, APBA3, APEX1, APOL3, APOL6, AQP1, ARFGEF1, ARID1B, ARID4A, ARL15, ARMCX5-GPRASP2, ASB6, ASH2L, ASNSD1, ASPH, ASPM, ATMIN, ATP11B, ATP23, ATP8B2, ATXN1L, ATXN2, AXIN2, B3GALT1, B3GAT3, B4GALT5, B9D1, BAG4, BAG5, BAIAP2L2, BBC3, BBS4, BCL2L12, BDKRB1, BEND3, BFAR, BICRAL, BIN2, BKGD, BLZF1, BMP2, BPTF, BRCA2, BRIX1, BRME1, BTBD3, BUB3, BUD23, BUD31, C12orf76, C17orf58, C19orf18, C19orf44, C1QTNF3, C1orf162, C1orf53, C3AR1, C3orf52, C9orf72, C9orf85, CA8, CACNA2D2, CACTIN, CAPNS1, CAPS, CARD8, CASP2, CCDC112, CCDC25, CCM2L, CCNC, CCNL1, CCNQ, CD1B, CD247, CD248, CD274, CD2AP, CD3E, CD58, CD80, CD93, CDC14A, CDC34, CDC37, CDC42EP5, CDH1, CDPF1, CDS2, CENPL, CFAP97, CGRRF1, CHIC2, CHMP4B, CHST2, CHTF18, CKAP5, CKLF-CMTM1, CLECL1, CLNS1A, CNN1, CNTN4, COA3, COIL, COL10A1, COL18A1, COL1A2, COPA, COPS3, COX18, COX5B, COX8A, CPNE3, CPSF6, CREBRF, CRELD1, CRKL, CRLF3, CTBS, CTDSPL2, CTSH, CTTNBP2NL, CWC25, CXCL16, CXCL9, CYP2D7, DARS1, DARS2, DCAF17, DCAF5, DCK, DCUN1D2, DDOST, DDX21, DDX31, DEDD, DENND6B, DEPDC5, DESI1, DGAT1, DHFR, DHRS4L2, DIS3L2, DMTF1, DNA2, DNAH14, DNAH2, DNAJA1, DNAJB14, DNAJB9, DNAJC11, DNAJC17, DNAJC19, DNAJC2, DNAJC9, DOC2B, DOLK, DPH1, DPY19L4, DTWD1, DUS1L, DUSP22, DYNC1LI2, DYNLRB1, E2F1, ECT2, EDA2R, EEA1, EEF1A1, EFEMP1, EFR3A, EGLN1, EHMT1, EID2, EIF1AX, EIF2AK1, EIF3L, EIF4B, EIF4G2, EIF4G3, ENPEP, ENSA, EPN2, EPS15L1, EPS8, ERCC1, ERFE, ERG, ERICH1, EVI5, EXO1, EXOC1, EXOSC1, EXOSC9, EYA2, FAM169A, FAM204A, FAM220A, FAM76A, FAM90A1, FAR1, FBXL19, FBXO24, FBXO8, FCGBP, FCGR2B, FCRL6, FDX2, FGF2, FLNA, FPR1, FTSJ1, FUOM, FYCO1, GABBR1, GABRA3, GALNT5, GAP43, GGCT, GIMAP4, GJB1, GLCCI1, GLTPD2, GMEB2, GMNN, GNGT2, GNPTAB, GOSR1, GPBP1L1, GPR37, GRIPAP1, GRN, GSDMA, GSDMC, GSTO1, GTF2F2, GTF3C2, GTPBP10, GTPBP6, GTSE1, H2AC20, H2BC15, H3C10, HAP1, HAPSTR1, HARS1, HAX1, HBS1L, HDAC10, HDDC3, HECTD4, HERC6, HERPUD2, HFE, HLA-DMA, HLA-E, HMGA2, HNRNPA2B1, HOXA4, HOXC6, HPRT1, HRAS, HROB, HSD17B14, HSPD1, HTRA2, ICAM3, ICE2, IFI44L, IGBP1, IGSF8, IL10RA, ILK, IPO13, IPO9, ISCA1, ITGA3, ITGBL1, ITPKA, ITPRIP, JAK2, KANSL2, KCNK5, KCNK6, KCNS1, KCTD10, KDM4C, KIN, KLHL11, KPNA3, KRT17, LAG3, LAIR1, LAMC1, LARP4B, LGALS3, LIFR, LKAAEAR1, LLGL1, LOX, LPCAT3, LRP5, LRRC25, LRRC47, LTAP1, LUM, LY6G5B, LYPLAL1, MACF1, MACROH2A1, MAD1L1, MAEA, MAP1S, MAP3K5, MAP3K7, MAPK4, MAPK8IP3, MAPKAP1, MAPKAPK5, MARS2, MASP2, MAZ, MBTPS1, MCM3, MCRIP2, MCTS2, MEA1, MED17, MED8, MEN1, METTL13, METTL3, MEX3A, MICAL3, MICALL1, MIEF1, MIER1, MITF, MKLN1, MLLT10, MLPH, MPHOSPH10, MPST, MRPL2, MRPL33, MRPL40, MRPL46, MRPL51, MRPS18B, MRPS35, MRS2, MSH5, MT-CO3, MTF2, MUC1, MUL1, MVD, MXD3, MYBBP1A, MYBL2, MYO9A, MYSM1, MZB1, MZT2A, NAA16, NAA30, NAB1, NADK2, NAT14, NBPF15, NCAPG, NCAPH, NCBP3, NCF2, NCOR1, NDFIP1, NDRG3, NDUFAB1, NDUFAF5, NDUFB5, NDUFC2, NEK4, NELFB, NELFE, NFE2, NFE2L1, NIBAN3, NIT1, NLRC3, NOC3L, NOL10, NOL12, NOMO2, NOP53, NPHP1, NPM1, NPR1, NR4A3, NT5E, NTM, NUDT1, NUDT14, NUP54, NUP85, NXT1, OAS2, OBSCN, OIP5, ORC3, OSBPL2, OSBPL8, OSER1, OTUB1, P2RX1, PAGR1, PAICS, PAM16, PARP9, PCBP4, PCDHB13, PCDHB5, PCNP, PDCD2L, PDCL, PDE7B, PDGFC, PDZK1IP1, PEBP4, PEF1, PES1, PEX1, PEX14, PEX5, PFAS, PHF10, PHF20, PHF5A, PI16, PIBF1, PIGG, PIGO, PIMREG, PKD1, PKIA, PLAUR, PLEKHM1, PLEKHM3, PLK1, PLK3, PLRG1, PLXDC2, PMM1, POLE3, POLR2I, POLR2K, POLR3D, POLRMT, POR, POT1, POU3F1, PPIE, PPIP5K2, PPME1, PPP1R8, PPP2R3C, PREB, PRELID3B, PRMT2, PROM2, PSMD2, PTAR1, PTBP3, PTCH2, PTS, PUM2, PUS7, QKI, QRICH1, QSOX1, R3HDM4, RAB11FIP5, RAB1B, RAB9A, RAB9B, RAD17, RAD51C, RAE1, RAVER1, RBM19, RCC1L, RFK, RIC8A, RLIG1, RNASEK, RNF123, RNF220, RNF224, RNF6, RNH1, RPL10, RPL11, RPL13A, RPL14, RPL18, RPL36, RPL37A, RPL41, RPL7, RPP38, RPS23, RPS6KB2, RRP12, RRP7A, RSBN1, RSF1, RSPRY1, RTEL1, RTTN, RUSF1, RUVBL2, RWDD4, RYBP, S100A8, SALL2, SARS2, SART1, SCG3, SCG5, SCRIB, SEC61G, SEMA6A, SETDB1, SGPP2, SH2D3A, SLC20A1, SLC35A4, SLC35B2, SLC35F6, SLC44A1, SLC60A2, SLC75A1, SMCHD1, SNAI1, SNRPB, SON, SOS1, SP140, SPATA25, SPIN1, SPMIP1, SPRTN, SREK1, SSB, ST3GAL5, STEEP1, STK24, SUPT20H, TADA1, TADA2B, TAPT1, TASOR, TASOR2, TBL3, TCEAL4, TIPE2, TLN1, TMEM170B, TMEM208, TMEM26, TNKS, TOP2B, TP53BP2, TPP2, TRAF3IP3, TRAPPC8, TRIM11, TRIM13, TRIM27, TRPT1, TTC1, TTC32, TUBGCP4, TXN2, TYR, UBAP2, UBE2M, UBE2O, UBE3A, UBE4A, UCKL1, UFM1, USP16, USP28, VAC14, VPS11, VPS28, YPEL3, ZBTB45, ZC3H11A, ZFP37, ZFP41, ZNF121, ZNF133, ZNF160, ZNF175, ZNF224, ZNF230, ZNF254, ZNF283, ZNF304, ZNF383, ZNF404, ZNF41, ZNF440, ZNF461, ZNF501, ZNF548, ZNF568, ZNF579, ZNF582, ZNF607, ZNF738, ZNF772, ZNF816, ZXDA
